Paper: PMC9704770 (part 3 of 3)
Gene lists read by software from the paper's tables and supplementary files (Rummagene). Names were converted to human gene symbols, whatever the organism studied; row order is not kept.

Column: NIHMS1821579-supplement-Table_S7.xlsx-Sheet1-Conserved_genes_between_human_CD8αα_and_pig_γδ_T_cells_cluster_6_in_Figure_4A
Caption: T cells (cluster 6) that lacked CD8A. Both clusters expressed *PRKCH, PDCD1, and IKZF2 (**Table S7**)
Genes (180): TPM3, DBI, NFATC1, TPM4, KDM5B, ACTR3, DGKZ, THYN1, PFN1, AP1S2, LEF1, YWHAQ, WDR1, NR4A1, FLNA, NDFIP1, CD28, FYTTD1, ARPC3, MAPRE1, RTCA, YWHAZ, SURF6, CAP1, TOX, CD69, ZC3H15, S100A6, ST8SIA4, IMP3, ALAD, FDFT1, CORO1A, RCC2, GTF3C6, ITM2C, LCP2, TAX1BP3, GATA3, U2AF2, MYB, ACTG1, COX20, MOB1A, ELF1, REL, SRGN, LIMD2, BACH2, LZTFL1, DOCK8, ROMO1, MYO1G, DPP7, NFE2L2, NDUFB2, RASGRP1, NAB2, ACTB, SPTAN1, CD6, RABEP1, TMEM87A, PAK1IP1, USP11, BCL6, SOD1, PDCD1, M6PR, CYBA, BZW1, RBM25, TCF7, ARID5B, YBX3, UBE2A, RGS2, HSPH1, PPAN, UBE2J2, GPATCH2L, CCT3, DDX5, MYL12A, DDX21, CYTIP, KDSR, RAP1A, LCP1, DDAH2, HMCES, PTPN7, ATP6V1F, ADGRE5, IKZF1, SH2D2A, ABCF1, ENO1, EWSR1, HNRNPA0, ATP2B1, TMED10, PSMB3, SKP1, TRMT2A, HDAC5, RAB8B, ROCK1, RBM10, MIDN, AHI1, PARK7, ZAP70, KRAS, BCAP31, RFTN1, IKZF2, PRMT1, RNF19A, RPN2, HIVEP2, METTL23, TAF9, ESYT1, FLOT1, COPS7B, ZCCHC7, SYNCRIP, CDC123, ALOX5AP, HBS1L, TGFB1, TPI1, PAK2, CD2, JARID2, CD200, AIMP2, UBALD1, EIF4G2, CFL1, DBN1, MIF, SEC61G, CD48, GNL1, SPCS2, ITM2A, EMP3, CAMK4, CTSC, VIM, CREM, RSU1, MSN, PDIA4, VGLL4, RRP8, ADSL, CCT4, SCAND1, OAZ1, ARPC2, LRRFIP1, COX5A, SYAP1, ETS1, HSPA8, COX7A2, IKZF3, TIAM1, ACO2, ID3, LYAR, AP2A2, XPO6, PTPN6, PRKAR1A, MRPL55, RNH1

Column: NIHMS1821579-supplement-Table_S2.xls-Table_S2-Unnamed_7
Caption: lineage marker genes that distinguish mouse and human thymocyte subsets (Figures 1B-1D and S1A; **Table S2**)
Genes (188): SAMD9, H1-3, CDC20, CCL5, TOX2, CRTAM, MTF2, KCNA3, ZNF462, UBE2C, S100A4, ETS1, IFITM3, ZNF70, C1QBP, MSI2, VIM, PCNA, EIF2AK2, CENPF, AQP3, CCR4, CD8B, TNFRSF4, CKS2, MNDA, SYTL3, ZNF683, SMC2, ATAD2, IL7R, FABP6, GPX1, RCAN3, PTGER4, CD1E, UNG, BTF3, CTSW, GPR183, RORC, REL, IKZF2, SHMT1, ISG15, RAG1, PCLAF, SCML4, SAT1, BIRC5, RHEX, PPA1, MEF2C, SOX13, RAP1A, HERC6, IL6ST, VPREB1, RPIA, LCP2, CCL4, ITGA1, IFI30, TUBB, CD40LG, CCR7, CORO1C, ARL6IP1, H2AZ1, RANBP1, RGS1, TMEM181, CAPG, ARAP2, SELL, RDX, IRF7, C21orf91, TBC1D20, GATA3, COL5A2, TOP2A, UHRF1, HSPA6, SATB1, ASPM, MYL4, TRIM58, PDK1, TUBA1B, TNFRSF9, LAT2, MAGOHB, CD69, ITM2B, BCL2A1, TUBA4A, ETV5, GZMH, EGR1, SAMHD1, MYOM1, BICDL1, SRGN, IL2RA, CD5, RPA3, JCHAIN, HSPD1, PPP1CC, MZB1, MCM7, SERHL2, IRF8, CFD, CD79B, TRAT1, EPSTI1, RASSF4, S100A11, FADS3, XCL1, RSAD2, B2M, SKIL, CCR9, H2AC20, CST7, DUT, TPX2, IFIT1, TNIP3, YBX3, IFI6, SGK1, MDK, H1-4, MX2, TUBB4B, NKG7, NR4A3, TFDP2, DNTT, CD8A, PTCRA, TK1, RGS19, PRDX6, KDSR, LCP1, RGS10, SPC24, MED13L, KLRK1, KPNA2, HES1, HERC5, JAML, ID2, ENPP1, UBE2S, NME1, SGO2, MTSS1, HMGB2, BLK, ARSG, HLA-DRA, ITM2C, KLF2, ID3, YBX1, LSAMP, PMAIP1, GZMK, CD4, CXCL10, NR4A1, STX11, S100A10, MX1, HHIP, CENPE, PML, CORO1A, CD2, PARP14, NDFIP1

Column: NIHMS1821579-supplement-Table_S11.xlsx-cytotoxic_CD8_vs_sw1_conserved-Conserved_genes_between_iNKT-sw1_and_cytotoxic_CD8_T_cells_cluster_9_in_Figure_5E
Caption: DEGs in common with the cytotoxic CD8 T cells identified in our whole-thymocyte dataset (**Table S11**)
Genes (46): FOS, NKG7, OSTF1, CEBPB, TNFRSF1B, XCL1, ATP8A1, CST7, LAG3, MED12L, LEPROTL1, SLC11A2, RUNX3, CCDC85B, SYTL3, S1PR1, ARL6IP1, ISG20, ITGB1, REL, HLA-DRA, FGL2, TGFB1, RGS1, RDX, CD63, SAT1, CXCR3, CXCR6, PDK1, STAT4, GPR171, CD8A, GIMAP4, CD81, PSTPIP1, SRGN, SQSTM1, SAMHD1, AHR, CCR5, GZMH, LPXN, GSAP, HSPA6, GLIPR2

Column: NIHMS1821579-supplement-Table_S11.xlsx-CD8aa_vs_sw2_conserved-Conserved_genes_between_iNKT-sw2_and_CD8αα_cells_cluster_10_in_Figure_5E
Caption: DEGs in common with the cytotoxic CD8 T cells identified in our whole-thymocyte dataset (**Table S11**)
Genes (162): CD79A, PMAIP1, FGR, TSC22D3, NCOA1, ERBIN, SPRY2, CHCHD10, FCRL6, RBL2, PRDX4, PVRIG, CD3E, PTPN12, DOCK10, UBE2V1, HLA-DRA, PIK3R1, ARL6IP1, TMSB4X, RPS28, SORT1, WDR74, GSAP, ZNF143, CXXC5, BCAP31, SLAMF6, CCL5, MTMR10, SEMA4D, CYRIA, SMPD1, ADGRE5, COXFA4L3, PRF1, RPS21, CXCR6, ITM2B, NKG7, REL, CIB1, XCL1, RHOB, ACOT9, RDX, UBXN11, ZBTB25, RASAL2, HVCN1, NME2, PLCG2, ITM2C, N4BP1, NFAT5, RGS1, PLEKHO1, ITGA1, TRAT1, MMD, GINM1, PLP2, INPP5B, PTPN18, GADD45B, CD247, SYTL3, RUNX3, LPXN, CST7, CTSW, CXCR3, SFMBT2, ALOX5AP, TMEM154, CD244, UBAC2, GPR15, OSTF1, SEPTIN7, RPL23, PIK3IP1, LAT2, RIN3, ZAP70, IQCE, IRF1, RPL37, WBP1L, PLVAP, TMEM223, OTULIN, CCDC85B, FCER1G, CCDC28B, GIMAP4, HTRA1, PTPN4, ARHGAP9, SIPA1, NIBAN1, GYG1, CD84, STAT4, HSD11B1L, TGFBR2, ZNF683, MRPS26, MATK, SEPTIN11, PFKL, GIT2, ATP8A1, CISD3, SNTB2, MDFIC, TESK2, KLRK1, LAPTM5, GATM, S100A1, CRTAM, GLIPR1, PDK1, SRI, RPL35, MAPRE2, LITAF, PTPN6, PTPN22, FGL2, TRPV2, CYTIP, MGST1, CD8A, ASAP1, RPL34, SKAP2, PRKCQ, RPL19, NLRC5, RGS3, JAML, COX4I1, GHSR, TEC, MED12L, CIAO1, DIS3L2, GZMH, ST6GALNAC4, RPS8, CD96, BIN1, EIF3I, CEBPB, PTPRCAP, FSCN1, TGFB1, TESC, CALHM6, RNF6

Column: NIHMS1821579-supplement-Table_S12.xls-conserved_genes-Unnamed_1
Caption: pig cluster 8 found several commonly expressed genes, including XCL1, CCL5, KLRK1, and NKG7 (**Table S12**)
Genes (27): GZMH, XCL1, TSC22D3, CTSW, ITGA1, CD2, PTPN18, AHR, CCL5, TBX21, STAT4, GIMAP4, YPEL3, KLRK1, CXCR6, RUNX3, ADGRE5, RGS1, NKG7, PIK3R1, CXCR3, LITAF, FCER1G, ITK, OSTF1, FGL2, CST7

Column: NIHMS1821579-supplement-Table_S12.xls-DEGs_between_mouse_nkt1_and_pig-gene
Caption: pig cluster 8 found several commonly expressed genes, including XCL1, CCL5, KLRK1, and NKG7 (**Table S12**)
Genes (118): CDC42EP3, B4GALNT1, MALT1, RGS2, LY9, PPP1R18, DUSP1, TXK, GRAMD1A, SH3BGRL3, SARAF, RCBTB2, NFKBIA, BHLHE40, GPX4, IKZF3, CRYBG1, S100A6, GYG1, UBC, DNAJB1, CCDC107, RINL, CYFIP2, TPRG1L, CORO2A, TXNIP, MYO1F, PTPN6, ID2, IER5, KLRD1, TECPR1, ELOVL5, PAG1, GLIPR1, DUSP2, RDX, GEM, PTPN22, SNX10, SND1, TNFAIP3, PIM1, KMT2E, PTK2B, NR3C1, VTI1B, TRAT1, RBM39, LARS2, CTSD, SRSF5, FOS, RAP1B, APBB1IP, JUNB, PBXIP1, DENND4A, PPP1R15A, SHISA5, SOCS1, CCDC85B, CYTIP, CCND3, RAB8A, KLF2, CD8A, ZFP36, ITGAE, ARSB, LEPROTL1, AUP1, BTG1, EMB, FASLG, CSRNP1, ST3GAL6, PELI1, APOBEC3B, EEIG1, PDK1, IFNGR1, STK17B, ATP8A1, RBMS1, MYCBP2, PIK3CD, PREX1, CXCR4, ZYX, PDCD4, CYTH4, PMAIP1, MED12L, IKZF2, MXD4, DOCK2, INPP4B, DUSP5, PPP1R12A, TPST2, ARF6, PEA15, ANXA6, VPS37B, REL, IL12RB2, KLF6, SLC3A2, IL21R, ARL6IP5, SEMA4A, ZBTB7A, BIN2, ACP5, LPXN, CD69

Column: NIHMS1821579-supplement-Table_S4.xls-rename_modules_thymus-Gene_lists_of_each_thymocyte_module
Caption: subsets. Genes that varied with pseudotime clustered into 16 modules (Figures 3C and 3D; **Table S4**)
Genes (1213): PSMD14, PSMG4, SNX22, MCUR1, SNRPD1, SAMD9, PTPN6, AREG, H1-0, CALR, CEMIP2, FABP6, RFC3, SLC25A5, CST3, SRM, TNFRSF4, PNP, INTS1, JPT1, LAX1, ASF1B, GATA3, S100A1, EXO1, VDAC1, PFKL, CD96, EIF3B, ARL4A, METRNL, YBX3, MDM2, GALE, TKT, CHAF1A, MRPS26, IFT74, RGS16, ACOT4, ISG15, PFKP, SERHL2, CEBPB, MCM4, DNMT1, UHRF1, TENT4A, TRIB1, PBK, TNFRSF1B, ITM2C, TFRC, FOS, FANCI, HNRNPA2B1, LMNB1, HSPA9, LPAR3, SFR1, RGS2, NOP56, TST, MYBBP1A, MAD2L1, IFIH1, KCTD17, DUSP4, RGS1, VPREB1, CCDC181, NPR3, FAM110A, UBE2C, PIF1, DTYMK, AKAP12, MRPS25, CMSS1, RETNLB, GNG10, VARS1, SLC66A3, ALYREF, CDC25C, KIF15, CENPA, PRC1, NDUFAB1, TXNIP, CD5, RGCC, MYOM1, MPZL2, COMTD1, REXO5, STX11, BUB3, GSAP, ORC6, RPA2, FCER1A, LSM3, FGL2, RAB27B, SKP2, RGS19, ATP5MK, CDC6, MGST1, CCNB3, AHR, NEDD1, FANCM, ASPM, FKBP5, TGM2, ASRGL1, POC1A, VAV3, NDUFB6, PDE4B, HLTF, SPI1, YWHAQ, CENPS, ZBTB45, CCDC88A, BCL7A, DTL, CDCA7, ZGRF1, LGALS3BP, LDHA, NEIL3, C1QBP, CSRP1, ISG20, ATP8A2, ZCCHC8, NFATC1, MX2, LITAF, STIL, DKC1, HLA-DOB, OGFRL1, RGS18, FBL, CCNE2, INCENP, NCAPD2, PABPC4, INMT, SOCS1, MIF, ALOX5AP, MYCN, MTSS1, POLH, OR51E1, IRF1, CISH, RELB, MFNG, TJP1, EIF4A1, LARS1, RAG2, GGA2, GPR171, GMNN, GPN3, NR4A2, ST3GAL6, DAPL1, ACER3, OLFM2, KLRB1, RSAD2, PPP1CC, CENPU, PSME2, RCC2, TFEC, CDKN2C, TRIM10, TTLL12, ECT2, IFRD2, ETV5, ATP5MC3, MT-ND6, LAIR1, PYGO1, NTMT1, PHB1, RFC2, LSM2, TCF19, THBD, CIT, SLAMF6, EPB42, SOCS3, BORA, PRR11, CIP2A, ST8SIA4, RPL13, RORC, RCAN3, ISOC1, CDC20, IGFBP4, IKZF2, PTBP1, NRP1, TIMM8A, TSPAN5, RPS6, KIF18B, FN1, ACTG1, SOX13, TXK, LSAMP, GPR160, LGALS1, PMAIP1, ENO1, CBX2, SYT8, ITGAM, PLIN2, PARVB, DDAH2, ARG1, DUSP2, DEK, BBS7, PALM2AKAP2, MYO1G, HSPD1, HHLA2, PRDM16, KIF23, ATAD2, NFKBID, FOXP3, JAML, APP, NDST3, P2RX2, RAD51AP1, SFMBT2, WDR18, HDGFL3, SNRPE, SH3BP4, IL2RA, TRIM58, RSL1D1, KIAA0586, CKAP2, CBX5, H1-4, CCNB2, MND1, RBBP7, TUBA4A, RPP25, MAZ, PPP1R14B, NKG7, TOX2, CENPH, PSMA7, UBD, ABHD11, CAVIN3, SNRPA, TMPO, PYCR1, CCT4, GALNT3, THUMPD1, TIPE1, KIF18A, HEBP1, ARID5B, RUNX2, HHIP, PRDX4, CENPM, DDX21, SRSF7, PRSS2, CD1E, TK1, NDUFA11, METTL26, BLVRB, TPX2, CDK6, SLC20A1, TOPBP1, CDCA3, PSMD1, DUT, PINX1, SLC16A7, MCM7, KPNB1, TGFBR3, GOT2, MSH2, CST7, RAP1GAP2, RELL1, ACOT7, NXT2, GMPS, CYTH4, FLNA, TIFA, IL23R, GSPT1, PRDX1, CPXM1, PRDM1, CD247, TUBB4B, GZMH, EIF2S2, CKAP2L, TNFRSF9, CCR9, TCP1, GGCX, IFI44, HERC6, TIPIN, AHCY, TGFBI, RAD54L, MELK, CEP55, ZNF367, RARRES1, HVCN1, HPGDS, IVD, TRIB2, C1orf21, ISYNA1, SMIM35, NUTF2, NR4A1, SNRPG, ALDH3A2, DDIT4, RUVBL1, RANBP1, SLC7A5, SERPINF1, SNRPA1, S100A10, UNC5C, WDHD1, CENPE, CDC25B, GINS2, NCAPH, FABP3, PRIM2, USP24, RFC4, KNOP1, RPS8, TSTD1, FADS1, ZWINT, IDI1, WNT10B, ARHGAP33, BARD1, CA1, SMS, ARL4C, P2RX1, CA4, NASP, TIPE3, GNLY, CXXC1, FLT3, KIF22, NUCLEOLIN, CDKN1C, TRERF1, RNF125, GEN1, H1-3, SKA1, KIF14, BEX3, LDLRAD3, GPR161, TPM4, TENT5A, HAT1, SYNE2, BAG2, RACGAP1, MTBP, H2AC12, SUZ12, NDUFV2, MYBL2, DNTT, ID2, MPHOSPH10, CD28, ZNF462, EPOR, UQCRQ, AURKB, SCD5, ADK, LGALSL, MTFR2, PSMA5, NCAPH2, UBE2S, DAAM1, SERPINB1, GLIPR2, KLHL8, MASTL, ELOVL3, EPSTI1, FCRL6, HSPBP1, GPX1, UBALD2, BRCA1, MBP, CCR7, SPDL1, PAICS, TMEM129, IDH2, GAPT, GNMT, CCT3, TMEM71, COL6A1, ENAH, NRP2, ITGA1, CCDC34, DDC, PARP14, CEP72, FKBP3, GPSM2, S100A4, KIF11, LAG3, RHAG, ALDH18A1, PHGDH, SNRPF, PADI2, NDFIP1, ASNS, CALM3, AKAP5, FES, DDX60, SLC29A1, SOX6, THYN1, IPO5, UNG, NREP, EXOSC4, E2F2, GALNT7, RNF150, DNPH1, SPINT2, DYNLL1, UCP2, EIF2AK2, BCL6, EBNA1BP2, NUP210, CBLB, MAP4K4, SPATS2L, NAP1L1, CDCA4, HJURP, ANLN, SNX9, PLA2G4A, HMGN2, LSM4, KMT5A, IFI6, H2AC6, PDXK, NET1, SMC6, BCAR3, KLK7, BACH2, PPA1, HS3ST3B1, RPS27L, SMC4, HES1, VIM, CPOX, POU2AF1, TRIM37, COCH, BANF1, GINS1, BLK, GPR34, RFC5, CCND2, UTP20, CCNB1, DUSP6, IL10RA, AMH, FASN, CCR5, RHEB, ATG3, CD22, MYEF2, SGO2, TXNDC5, CSF1R, KDSR, CRTAM, TP53, CACNG4, NPM3, RNF122, ATP8B4, STRADB, TFDP2, NPM1, DHDDS, SELENOP, MCM5, H2BC21, PLTP, MPDZ, CDC42EP3, RFTN1, KPNA2, NRCAM, CCSAP, NUCKS1, SMC2, TUBB2B, LCP1, DUSP5, CLSPN, BEX1, BCL2A1, MIS18A, MLLT11, TOMM40, CASS4, HSP90AA1, CENPL, PIK3CD, CTCF, CXXC5, ILF2, LAYN, IFI30, MRPL27, ARSG, PYCARD, FLAD1, NOLC1, RAD18, C9orf40, ID3, SORBS2, RPL4, FABP5, ARHGAP11A, CD151, P2RY8, ANGPT2, ZBTB38, PRDX2, HERC5, DHX58, RTKN2, TRAIP, POLR2I, EPRS1, GLUL, CENPI, RPL7L1, ATP5MC1, EFCAB11, DSCC1, KLRK1, PAGE4, AHCTF1, CASP8AP2, COL4A2, CYTIP, MNS1, SHCBP1, HTRA1, PTPMT1, PTMA, ARL6IP1, MX1, ETS2, DDX39A, CEP78, RETREG1, YEATS4, NEK2, KCNA3, FAM185A, FFAR2, NUPR1, NIP7, NDE1, RASA3, SHMT1, VRK1, ELOVL4, CTSS, TNRC18, CKS2, RPLP0, CAPG, CD70, POLA1, H2AZ1, CDK5RAP2, MDH1, CD8B, MYB, NAA50, TIMELESS, CNTLN, POLQ, POLR2F, SLC35D1, MED8, CLEC11A, PDIA6, RBBP8, MIER1, CYCS, OXCT1, CCDC50, SSRP1, VMP1, ETV6, PIMREG, E2F3, UMAD1, TGFB1, SMPDL3A, QRICH1, LAPTM4B, SGO1, IL21R, MCM3, TEX30, TIMP1, LSM8, ENO3, LSM6, HINT1, A2M, CD2AP, PARP1, MARCKS, PSAT1, TUBB, CDK1, RPS15, FJX1, NUDC, GHSR, RPS2, SRSF3, HBM, GADD45B, MCM10, TSPAN2, ENPP1, GPATCH4, TSPAN13, EVA1A, HSPA6, TAGAP, AHSP, GLCCI1, ARHGEF28, DNAJC2, FANCD2, LPL, ALDH16A1, SLC45A3, SKA3, PAG1, APCS, IL7R, NME2, CTSH, CXCR6, ARHGAP5, STPG4, IL26, HMMR, DLGAP5, NANS, GRK3, NME1, PSRC1, PDE4D, ANXA2, TROAP, CALY, CCT5, NLRP3, HDAC9, AK6, MGMT, NAB2, GSTO1, NEK6, S100A11, MCM2, CCL4, CENPF, WDR5, SCML4, RFC1, TMSB10, VCL, BRI3BP, GCSAM, CCNF, G2E3, CENPN, SPART, BLM, IL6R, POLD2, DNAJC9, MT3, TFDP1, UBE2T, FBXO5, CACNA1D, MNDA, VCAM1, HELLS, RALY, TOP2A, CEP290, SMC3, SOD2, DIPK1A, USP1, C18orf54, SF3A3, SLC1A5, RPL36A-HNRNPH2, XCL1, SULT1A3, RPSA, CCDC28B, LAT2, SUV39H2, RRM1, GAR1, TUBG1, GLIPR1, FOXO1, RAG1, SASS6, CD69, HPRT1, MTHFD1L, NIBAN1, HSPE1, HAVCR2, FCER1G, NTRK1, ACSL4, ORC1, HMGB2, MCM6, NR4A3, PELO, LPGAT1, CCT7, RHEX, SURF2, PSMC3IP, GFI1B, XKR5, FKBP4, KIFC1, CFAP44, SOX5, SLC1A4, GJB6, HUS1, SERBP1, PGM2, SWAP70, IRF7, IL6ST, RPS4X, TRAF5, RBL1, LAP3, HSPA8, KIF20A, CD244, DEPTOR, TRAF4, PABPC1, MAL, GPR35, POLD1, CDK2, TIAM1, COL19A1, ZFP36L1, PTGR1, BTG3, GADD45G, STRIP2, ODF2, GNL3, S1PR1, TNNI2, SELL, CCR4, RAD51, PCLAF, PDK1, PMEPA1, CHST3, NFKBIZ, NEB, TAL1, CDC45, KIF20B, MAGOHB, CNNM1, MMS22L, ODC1, PAK1IP1, KIF2C, GGH, ORAI3, FAM111A, CENPW, PRTFDC1, CACYBP, TNF, WDR76, LY6D, CLIC4, SAMHD1, BUB1, COX5A, DIAPH3, PHACTR2, TMEM254, SYTL3, PSMA3, CCDC59, PTCRA, EEA1, AOPEP, MYL4, ATIC, PRDX6, DNA2, GZMA, SLC25A42, IGFBP2, CCL5, GXYLT2, IKZF4, NEURL1B, MIS18BP1, BMF, KIF4A, SNCG, RNASEH2B, REL, NCAPG, CATSPER1, FUS, RPL3, AQP3, TNFSF11, SNRPB, CDCA2, SPINK4, ITM2A, RPL17-C18orf32, RASSF4, SLC3A2, VAT1, GPR37, S100A6, RMI2, MACROH2A1, TTK, ATP1B1, SIVA1, IFNGR2, ESPL1, MDH2, E2F7, RUNX3, EIF1AX, TEKT5, CDCA8, ATAD5, PPID, NUAK2, MSH6, CA2, NEDD4L, RBMX, POLD3, NUDT5, HHEX, MDN1, SLC39A6, NMUR1, AAAS, SPC24, GZMK, JDP2, EZH2, RORA, RCSD1, CD58, YBX1, CDKN3, AMD1, MPHOSPH9, MANF, IFIT1, TNIP3, RPS17, BIN1, INPP1, PLK4, XPO5, NOP58, TPI1, ENPP4, H2AZ2, FUT7, NSD2, GFI1, RHCE, RHNO1, CTLA4, LYSMD2, LZTFL1, CD9, HDAC2, RPIA, NCAPD3, MS4A2, EXOSC5, OAS1, H2AC21, RPF2, RASGEF1A, DHRS3, SELENOS, XTBD1, CENPT, HACD1, BICD1, ZNF683, FHL2, NQO2, H2AC20, EGR1, SCML2, CPPED1, DCTPP1, CEP44, GAPDH, WDR4, SAE1, BST2, POLR1G, TIMM50, MTF2, TRIP13, RPL24, SOWAHA, MRPL20, STMN3, RPL7A, FAM209B, LYAR, MAMDC4, NCR1, CDK2AP1, EOMES, ZNF512B, MYC, HSP90AB1, PDCD5, NFE2, PTGES3, TIGIT, PLP2, TSPO, EGR2, PRDX3, RPS18, MTHFD1, CDH24, ERH, REXO2, MDK, LGMN, ADA, RMI1, BATF3, NDUFV1, TYROBP, CTPS2, LCN8, PPA2, SMC1A, CD302, ZC3H12D, CCDC167, NOTCH3, RPL28, HSP90B1, SPC25, SGK1, CEP83, LIN54, IRF8, PCNA, HLA-DRA, CMPK2, STMN1, LIG1, MAF, NCAPG2, MAP7, FADS3, PKMYT1, CASP10, RPS20, CSPP1, IRAK3, OAS2, SKIL, NAPSA, RPL21, PA2G4, SELENOH, CEP128, SACK1D, GKAP1, TUBA1B, BEX4, E2F1, CDK4, FSCN1, BAZ1A, TMEM181, MAP3K8, RPS12, KCNQ4, SNX29, IRF5, RANGAP1, NDC80, SNX10, NKX3-1, TMEM107, JCHAIN, IFITM3, PTPRF, PLEK, REEP4, SYNCRIP, KLRD1, SEPTIN11, CDH1, NPY, GPR155, NCBP2, ANXA1, ATF3, TTC39B, HP1BP3, ERG, BICDL1, NIN, KIT, RNH1, PARD3B, PARPBP, NCF4, NT5C, CXCR3, CHD7, EPCAM, TERF1, SRGN, GINS4, CHPT1, CD200, FMO5, CYC1, ANXA6, TONSL, MRTO4, PRXL2A, PLCG2, SERPINB10, GTPBP8, ST6GALNAC4, E2F8, DIS3, BIRC5, DGKH, PLK1, KLF6, MRPL11, NUF2, MT-ND1, NFKBIA, BTK, LMO2, H3C6, TM6SF1, ATF5, ALAS2, MRPL55, RAD21, SKA2, KNTC1, GCSAML, ITGB7, MCFD2, UXT, DEPDC1, RHOU, CTSC, CD40LG, MZB1, PTGS1, SSR4, RPA3, SAMSN1, STAT4, GIMAP4, LRRC8C, DEPP1, AVP, COL5A2, HMGA1, MAD2L2, CDCA5, DEPDC1B, IQGAP2, MXD3, CLDN5, KLF2, ENC1, WEE1, ID1, HSPH1, DMD, PDHB, GPR183, CKAP5, IL33R

Column: NIHMS1821579-supplement-Table_S9.xlsx-cytotoxic_CD8_T_conserved_genes-Conserved_genes_between_human_and_pig_cytotoxic_CD8_T_cells_cluster_14_in_Figure_4A
Caption: and the corresponding human cluster (cluster 14) expressed cytotoxic genes (NKG7, GZMK, and GZMH) (**Table S9**)
Genes (289): PSME1, IAH1, CISD3, SPOCK2, CST7, MAP2K3, DERL1, ITGB2, DENND2D, EFR3A, CUTC, CLEC2B, CTSC, ARL4C, ZBTB38, XTBD1, CD53, SMIM15, TLN1, UROS, GPI, DNAJC7, LENG8, S100A11, LIMD2, GIMAP4, SHISA5, PSMB8, PPP1R18, CD6, INPP5D, ADD1, TPST2, GZMK, NUBP2, NFKBIB, RAP1B, RNF19A, JAML, DPP7, TAP1, CDK2AP2, EVI2B, CLDND1, MAP4K1, CAST, MYO9B, CMC1, CNIH4, HPRT1, CAPNS1, PLD3, LAPTM5, DDX46, TCF25, EPSTI1, ZFAND6, SIGIRR, MRPS18B, ARF6, BIN1, MACF1, IFI35, TEX264, RAB27A, COG2, LRRFIP1, PACS1, TSC22D3, IFI44L, F2R, CD96, REEP5, KDELR2, HDDC2, RNF4, COMT, SAT1, EMB, NOSIP, GSPT2, MRPS31, CCNL1, ACOT13, SCFD1, CYLD, EHD1, BTG1, PHF11, TPM3, CXCR6, IRF3, PIK3R1, GAK, JKAMP, MX1, USP8, CNOT6L, CDC42SE2, AAK1, RPN2, CAPZB, LY96, PTPRC, RSBN1L, IL10RA, DENND1C, S1PR4, CDC42SE1, RHOF, SNAPC2, IL16, ARL6IP5, CD2, PTBP3, ICOS, GPR183, MYL12A, PRF1, PARP8, PVRIG, ARPC2, CSTF3, TAOK3, NRDE2, LYSET, TRIM22, PSME2, SRI, SCAMP2, VPS4B, AKNA, ABR, EMP3, B2M, S100A6, PPIB, CXCR3, OPTN, ANXA5, RDX, MAN1A2, SLF1, SAMD9, STAT3, RNF34, APEX2, CYBA, PSMB9, VAPB, LSP1, GZMA, TRAF1, CIZ1, CFLAR, TES, CNN2, XRN1, ARPC1B, PLGRKT, TMEM208, MAP3K7, LEPROTL1, RRP1B, DNAJC2, TNFRSF1B, ETFA, SMG6, BICD1, DHRS1, PDCD4, CD63, VTI1B, ACP5, GOLGA7, RPP25L, ATP6V0B, TRMT10B, STAT5A, ANXA7, PTPN18, SMPD1, TMEM106C, PREX1, UBC, GIT2, CYP2U1, TMF1, ABHD3, GBP2, MBNL1, PTPRE, RGS1, BST2, TRABD, TNFAIP3, PFKP, RIC8A, CCR5, NDFIP1, CCDC12, MRPL43, VIM, ARB2A, CCDC85B, PIK3CG, RABGAP1L, SPPL2A, DNAJB1, EZR, ADAR, UNC13D, RBMX2, TNIP1, BAZ1A, LNPEP, CD48, ANKRD12, RAB35, ISG20, TMEM204, STK17B, ROMO1, CBLB, KLF6, KRTCAP2, ANKRD44, CNP, IFRD2, TRADD, ARID5B, TSPO, OSTF1, GOLGA4, PLEKHF1, SKIL, TMEM248, MYLIP, ARID5A, ISG15, ITGAL, IRF1, M6PR, PIK3IP1, CD37, LMAN2, SRGN, PDCD1, SAMHD1, FBXW5, TBL3, STIM1, CD164, MXD4, CNOT4, CD69, CD5, CYTIP, PPA2, CTSS, CALM1, S100A10, CD44, LITAF, IST1, FNTA, SRPRA, PLP2, IFITM3, PPM1K, HSPA4, POLR2M, GZMH, MAX, MIF, LRP10, GSTK1, FOS, DR1, GLIPR1, ACTR2, DERL2, RAB2A, ARPC4, TMEM9B, RUNX3, IRF2, TMEM101, NKG7

Column: NIHMS1821579-supplement-Table_S9.xlsx-divergent_genes-Unnamed_0
Caption: and the corresponding human cluster (cluster 14) expressed cytotoxic genes (NKG7, GZMK, and GZMH) (**Table S9**)
Genes (200): SMARCA2, MOV10, ARL4C, CD96, SLC75A1, SAT1, P2RY8, TRAF2, NFATC2, ZNF7, FOS, UNC119, ISG20, TSPO, CIAPIN1, PDE4B, CRTAM, MYCBP2, DEGS1, DYNLT3, GFI1, SPTBN1, ARF6, CD53, POLR2M, TGFB1, BST2, JUNB, STAT1, FUNDC1, ISG15, CMAS, MAPRE2, IAH1, UBE2H, CDIPT, ITGB7, ITM2C, AKTIP, TGFBR2, LAG3, PCED1B, SEMA4A, TRAF3IP3, PDK1, ACTB, OSTF1, BCAS4, CSNK1D, EVI2B, GLIPR2, SAMD9, STK10, CYTIP, MYO9B, PSMB9, RASAL3, CNOT4, UBE2B, TC2N, ABR, SQSTM1, CTSW, CDC14A, SNRK, PML, PPP2R5C, ITGB2, ARPC1B, CD38, SZT2, GALM, GPR174, SCAP, SERPINB1, PPP1R18, TPM4, SH3BGRL3, TSLIG3C, TMEM109, CYBA, TSC22D3, CEBPG, REEP5, ZFP36L2, PPP1R15A, CLEC2B, CD63, ITSN2, STK17B, SKIL, UBALD2, PTPN22, GPCPD1, CAPZB, EOMES, ING2, MYO1F, S100A11, LIMD2, PPP3CA, CD47, SLAMF6, RABGAP1L, PIK3IP1, PHF1, PLSCR1, PHF11, IFI44L, LAMP1, TMEM50A, TXNIP, CASP1, PTPN18, ATP8A1, TMC6, SLF1, STAT6, CD37, TSEN15, TRADD, MCL1, GPM6B, TSPAN14, EIF2AK2, RASSF7, DUSP4, PFKP, IKZF3, RCAN3, CMC1, ANKRD12, CPD, PSMB8, RAP1A, DENND2D, CD27, PARP8, TIPE1, CCSER2, VIM, CD8A, CCR4, PLEKHF1, STK4, CD6, TNFAIP3, CTSS, FBXL15, RER1, ANKRD44, RNASEK, BCCIP, CD81, STK17A, PTPRE, CLDND1, CD48, PDIA3, PCSK7, XCL1, SMCHD1, FRMD4B, ITGB1, KLRK1, LCP1, CREBL2, XTBD1, GIMAP2, INPP5D, RAC2, SERF2, GSTK1, TRAT1, IRF1, CCDC85B, SYTL3, MAP4K1, SP110, STK39, EPB41, LASP1, NUP98, KLF6, IFIT1, LAX1, RALGAPA1, RDX, ZBTB22, GPX1, TOR1AIP1, MR1, PLEK, CORO1A, ACAP1, CTSC, LITAF, MBD2, NDFIP2, LRRFIP1

Column: NIHMS1821579-supplement-Table_S9.xlsx-divergent_genes-Unnamed_6
Caption: and the corresponding human cluster (cluster 14) expressed cytotoxic genes (NKG7, GZMK, and GZMH) (**Table S9**)
Genes (13): TOP1MT, MYH9, ABI3, PPDPF, KLRD1, IDS, GZMM, S100A13, FCGR3A, SH3BP1, GALM, LIMS1, CASP4
